Paper: PMC2994346
Gene lists read by software from the paper's tables and supplementary files (Rummagene). Names were converted to human gene symbols, whatever the organism studied; row order is not kept.

Column: mv-v16-2109.nxml--Symbol
Caption: genes were examined more closely, and the over- and under-expressed genes are listed in **Table 5**  Drug transporters and metabolizing enzymesSLC2A10SLC7A5SLC22A4ABCG2TAP1CYP1B1ABCB7ABCC4ABCC3ABCB1SLC1A3SLC16A1SLC2A3SLC15A3SLC2A6SLC2A8SymbolSLC7A8SLC2A1SLC22A14SLC2A5ABCB6ABCC5ABCG1CYP2C18ABCC8CYP2C19SLC2A9SLC22A17SLC6A20CFTRCYP2C9SLC5A1CYP1A2SLC22A11SLC6A12SLC7A4SLC16A4
Genes (37): ABCB1 ABCB6 ABCB7 ABCC3 ABCC4 ABCC5 ABCC8 ABCG1 ABCG2 CFTR CYP1A2 CYP1B1 CYP2C18 CYP2C19 CYP2C9 SLC15A3 SLC16A1 SLC16A4 SLC1A3 SLC22A11 SLC22A14 SLC22A17 SLC22A4 SLC2A1 SLC2A10 SLC2A3 SLC2A5 SLC2A6 SLC2A8 SLC2A9 SLC5A1 SLC6A12 SLC6A20 SLC7A4 SLC7A5 SLC7A8 TAP1
